Paper: PMC9922182
Gene lists read by software from the paper's tables and supplementary files (Rummagene). Names were converted to human gene symbols, whatever the organism studied; row order is not kept.

Column: SCI2023-6905216.nxml--Description
Caption: immune osmotic cells were substantially correlated with the expression of PTTGs in STAD tissues (**Table 3**)  Correlation analysis between PTTGs and biomarkers of immune cells in TIMERCorCD8+T cellCD8BT cell (general)CD3ECD2B cellCD79AMonocyteCD115(CSF1R)TAMCD68IL10M1 macrophageIRF5COX2 (PTGS2)M2 macrophageVSIG4MS4A4ANeutrophilsCD11b (ITGAM)CCR7Natural killer cellKIR2DL3KIR2DL4KIR3DL1KIR3DL2KIR3DL3KIR2DS4Dendritic cellHLA-DQB1HLA-DRAHLA-DPA1BCDA-1 (CD1C)BDCA-4 (NRP1)CD11c (ITGAX)Th1STAT4STAT1IFN-γ (IFNG)TNF-α (TNF)Th2STAT6STAT5AIL13TfhIL21Th17IL17ATregCCR8STAT5BTGFβ (TGFB1)T cell exhaustionCTLA4LAG3TIM-3 (HAVCR2)GZMB
Genes (32): CCR7, CCR8, CD2, CD3E, CD68, CD79A, CD8B, CTLA4, GZMB, HLA-DPA1, HLA-DQB1, HLA-DRA, IL10, IL13, IL17A, IL21, IRF5, KIR2DL3, KIR2DL4, KIR2DS4, KIR3DL1, KIR3DL2, KIR3DL3, LAG3, MS4A4A, STAT1, STAT4, STAT5A, STAT5B, STAT6, STIM1, VSIG4
